Paper: PMC12275148
Source: Rummagene, which extracts columns of genes from supplementary tables. Genes are given as human symbols even where the study used another organism, and not in the table's order.

Column: mmc2.xlsx-Tabelle1-Unnamed_2
Genes (299): FAM216A, PPP1R14A, CCL17, SELENOS, FAM117A, HOMER1, TMTC2, IL1RN, CD4, SECTM1, AR, TAX1BP3, GIPC1, LIPT1, CRTAP, SPATS2L, PAN2, SELENOM, FOXN3, SLC38A7, CDKN2B, TTC32, UCP2, SPC24, CFAP95, SYNM, ZIK1, ZNF22, TRIM54, WSB2, ST7, IL3, ADAMTSL5, H1-10, FHL1, NFIC, LRRC34, SFXN5, TIAM1, THEMIS, LTC4S, SNX18, ZSWIM8, PJVK, FILIP1L, LILRB3, SERPINE2, FCGR3A, MBOAT7, CDKN2A, CEP170B, DYRK3, ARF3, MIOS, EPDR1, SPINT2, TST, TRIM45, ZNF681, SEMA4G, MICU3, GNG4, GNG8, ZNF518B, CD6, ABCA3, RUNX1, FAIM2, MEAK7, BCL2L11, LRP10, TTBK1, GJB6, CDC42BPB, CCL22, AZIN2, MGAT4A, ANK2, DOK5, HPGD, MVP, PAQR7, RNF19B, MTAP, IGFBP3, ECM1, TBX2, SPAG4, AOAH, SMIM30, CXCL8, FGFR1, BSPRY, APOD, SAMSN1, TIFA, TIE1, CCL23, ABAT, DLAT, SLC39A14, IRX3, PHLDA2, IL6ST, KICS2, ZNF665, TYSND1, BASP1, KSR2, GLIPR2, E2F5, MAGED1, FAM184A, GPAA1, CADM1, DOCK5, PIK3R6, SEC11C, DHRS2, LAG3, MGST3, PNKP, ASPHD1, ZBTB47, HYI, LAIR2, CD8A, LLGL2, LORICRIN, INPP5K, ZNF585B, IL5, HMGN5, GAREM2, TCEAL4, RHOB, PPM1N, IFIT2, PPP1R26, GDF11, RDM1, ZDHHC14, SOAT2, WFS1, CCDC122, INSM1, CLDN12, FIGNL1, LHFPL6, IL1R2, MND1, MLLT11, ZNF117, PRPH, TPRG1, IRF6, PHETA2, PARP15, IGFBP2, NEXN, LY86, KLF3, ARMH1, MPZL3, ZNF93, JOSD2, KIAA1671, CTLA4, ELAPOR1, PTPRK, CALD1, APOBEC3H, RAMP1, MAOA, CCDC186, PDLIM5, SMIM10, SLC7A8, LTA, NBDY, SYK, PHGDH, NINJ2, NELL2, JAML, GORAB, ANXA1, ACOT4, ODAPH, TMEM98, BEX5, SCRG1, HOMER2, TEC, ABHD6, BCAS3, RABAC1, HLX, SGSH, GSE1, SELENON, PBK, DMTN, GATA3, LRRC32, GALR2, S100P, SPTBN5, RBAK, ERRFI1, FOXP3, YES1, CYP1B1, SPMIP4, SCARA5, TP73, MINDY1, FGFR3, PMCH, PLCD1, TXNRD3, RHBDD2, CD8B, PHLDB2, ABCG2, SLC15A3, STK33, RENBP, PUS10, SLCO4A1, SLC26A11, TMEM51, S100A11, ALOX5, CCDC152, CLEC4D, LIN7A, ABRAXAS1, TLX2, TIMP1, TUBB2A, ENPP6, EOMES, PIK3AP1, COL6A2, PLEKHA5, PDCD1, RIPOR2, S100B, ELOVL4, CABLES2, EPHB6, TP53RK, SLC16A10, ANKRD55, SRC, FANCL, ENPP2, AIF1, ANPEP, MIMS1, CAMK1D, ZBTB41, APOBEC3B, PDCL, REG4, ZNF683, GCSAM, MYH7, TMEM92, PECAM1, ZBTB7B, SAMHD1, YBX3, SLC17A9, NAGA, HIPK1, PAWR, CDK2AP2, PEX11B, RNF145, SPEF2, CXCL13, CD248, AKR1C3, IL9, NOS1, AJUBA, XKR9, TMIGD2, IL31, PGBD1, HLA-DOA, NAP1L1, ENTR1, ABTB2, MYL6, FERMT1, BTBD9

Column: mmc3.xlsx-P1_5-Unnamed_7
Genes (1707): SLFN12, ADD2, PIP4K2A, MIPOL1, AKAP10, ARK2N, CCDC30, ST7, LOC100996696, ARID1B, TBC1D12, MRPS24, PPP2R5D, PSPC1, C1orf54, XAGE1A, ABL1, ANGPT1, TARS1, FGD6, NCOA3, SPIN1, SNX14, TNFRSF11B, ZC3HAV1, RFFL, RBM24, PACSIN2, C1D, COL4A4, TMEM74, ENDOD1, METTL18, GINM1, CEP78, CSMD3, DOCK1, PITPNC1, FAM9B, PROK2, SYT6, UBP1, HDGFL1, PABPC4L, SLC5A1, EXT1, ANKRD40, ACACA, SNTG1, PRIM2, CACNB2, UBE2E3, RAB23, OBSCN, PDPN, DCAF4L2, HRH1, ERC2, LMO7, CLDN16, ZMYM4, NEO1, CREB5, LHX8, SPAG5, FAM47A, MROH8, LYPD8, BPY2C, SPAG9, CD3G, GPBP1, FREM1, DMXL2, SRGAP2, NBEA, IPO8, B3GALNT1, SMCO2, KCNV1, PGK1, C4orf33, TBL1X, ABCG8, RAPGEF4, EXOC6B, PCBP3, PTBP2, GREB1L, AGPAT4, ANXA10, SLC35B4, RXFP1, ZNF521, DIAPH3, MOB1B, EMX1, MOXD1, AK5, ZNF20, SYNPO2, HAPLN1, CDH20, RSPO2, CD53, BMPR1A, SSX2IP, RPP30, IQCM, COL25A1, CPXCR1, GRM5, WDR49, PHF3, TENM3, ZFR, DOCK5, USO1, OSGEPL1, MPEG1, CCDC39, MLH3, CCKAR, ILDR2, STK31, MCPH1, HCN1, CD200, SNX13, SHLD1, ABRA, MTMR3, KIF26B, ASNS, TCP11, CELF1, RASEF, MICALL2, PRICKLE1, TMEM108, KLRB1, RXFP2, F13A1, BBOX1, SPIN4, FAF1, DTD2, PDGFD, GALNT3, DENND1B, FBXO3, MTMR12, PLEKHB1, HK2, CPOX, ZEB2, ALG10B, TANK, THAP1, SECISBP2L, ALOX5AP, TFDP1, SHB, DYNC2I1, GAB1, HYCC2, XKR9, EPHB6, FSTL4, RBFOX3, XPO1, FRYL, THAP5, ASMT, PDE1A, PDE1C, DIP2B, KCNIP4, IFT54, ABTB3, NMUR2, RHBDD1, FIBIN, IDNK, CWC27, CDH12, COX7B2, RIT2, RAPGEF6, ZFYVE27, HPSE2, TIMD4, RHAG, TSLIG3B, HMGB1, EPHA3, PCDH15, CORO2B, CTH, DST, CAVIN4, KCNC2, BICC1, MCF2, RARB, KRTAP13-1, SLC39A10, PRELID2, TMEM62, AQR, TWIST2, TUBGCP2, SLX4IP, ARPP21, TAFA5, MSRA, CARMIL1, DPM1, ANKRD12, CCDC171, TRAK1, PLCXD3, ATF2, KLHL13, COL22A1, UGT2B15, LRRC37A2, FECH, ATP6V1C2, DENND1A, FKBP5, MED4, PTPRD, CDKN3, MYH15, EVA1C, IQGAP1, ITFG1, IL1RAPL2, ANKRD17, DYM, ZBBX, CPD, FILIP1, MEGF9, HDAC2, VWC2, SH2D4A, EPS8, PMAIP1, MTERF4, FRMPD4, DUSP10, IFT56, HARBI1, ZSCAN9, MAGEB18, NEDD4L, OR4D6, LDB2, ATPAF2, CEP83, ALG11, H2AJ, TPM3, NLRP2B, ITGA8, AACS, CDRT15, RFTN2, BCL9, SSU72L6, RAD51AP2, CEP192, LINC02798, RNGTT, SLC28A2, SCN9A, OR4C13, SLC6A13, AOPEP, VIT, ELP4, TXNRD1, ELK4, KANK1, CALD1, ZMIZ2, ATP8B4, RNF2, LOC124901449, DIP2C, SLC17A4, CFAP20DC, AKAP7, ARHGAP25, B3GNT7, FOXN3, DPP6, MAN1A2, ANXA5, CNKSR2, EPB41L3, OSBP2, CFH, CDK14, ARL14EPL, RNF7, NPIPB13, ZSWIM6, TNR, FGF9, KHDRBS3, SBK1, WDR44, TRPS1, DYRK1A, FIP1L1, CEP162, UVRAG, PDE6C, H4C8, PRKD1, RASSF10, RAI14, HEY1, HERC3, HTR1A, RBM45, STRA8, GMNC, GPR150, LOC128031834, DIPK1A, ZNF385D, DMBT1, KRTAP26-1, HEXB, ADAMTS3, RFLNA, PPIP5K2, GPHB5, TRIM44, SARNP, BANK1, LRP6, TMEM204, EXTL2, CCZ1, KMT2C, MUSK, EFNB1, DNAJA4, FLRT2, MAP6, GZF1, LDOC1, LOC124903162, LRATD1, TEX36, TMEM135, CUBN, CCSER2, SS18, PTPN4, IL22RA2, ZNF76, MARCHF3, OGG1, GALC, UNC13B, CTSO, DMD, HMBOX1, GFI1, HERC4, KCNH1, KCNA2, NAP1L3, CD36, AFG1L, BET1, SNAP29, INO80C, KDM4C, PAPOLG, LOC101929614, SLC9B2, PDK3, COL4A6, CDH19, ZNF804B, KCNN2, FANCB, LNX1, TRERF1, KIRREL3, TACC2, DMXL1, ZNF684, RIMS2, TAS2R9, PPIP5K1, CD83, NET1, ZNF438, ZNF675, CHIC1, SLC35D1, PREP, MTA3, GRID1, BCKDHB, PAGE2, EAF1, CCBE1, SH3BP5L, TBC1D5, ANO4, SPATA31A5, TCF4, RANBP17, SPOCK3, BMP15, SLC9A7, MYO1D, SLC10A3, SGCZ, VPS8, TEKT3, PELP1, TAB1, DGKI, PRDM13, TBC1D4, MAGI1, TRIM27, MAPKAP1, ADAM17, RERE, PABPC5, CNTNAP3, ARHGAP29, LRRTM1, KIT, SLC10A7, KIFAP3, OTOGL, STPG2, SLC2A13, ZNF680, ZNF608, SRGAP1, CDC37L1, APLP2, PAFAH1B1, ZNF599, MSMB, DLGAP1, EXT2, MMP13, KRT32, KIF2A, ELP2, SH2D1A, CDC7, EPAS1, KRABD1, ARHGAP24, MED13L, PCCA, HADH, LRFN5, TEX9, POFUT3, ARHGAP26, LOC124906005, KCNMA1, SNTG2, OLFML2B, PNLDC1, PDZD2, POLQ, ATOH1, STOX2, ADRB1, LPL, RPF1, DAZ3, LDLRAD3, HAS2, SLC35F1, MPC1L, POTEB, TFAP4, PCDH9, PCDH11X, PRR32, SMC5, TANC2, DSC3, GABRB3, POU2AF1, PARP6, NSG2, GRXCR1, ZC3HAV1L, ADGRL2, LEPR, VCX2, PTGIS, CCDC91, RTL8B, UTY, MAMLD1, SDR16C5, NAV3, PLCL1, CEP128, SLC22A1, HAO1, MYL1, TACR3, ANOS1, PUDP, KDM1B, VWA3B, TIPARP, HELLS, ABHD5, IFT70A, SYN3, INTS9, FAP, TM6SF1, CABP1, NCAM2, SV2B, CLVS1, MAP1LC3C, GPAM, AUH, GNG7, ANKRD30B, ATP8A1, KCTD20, RAD23B, FAM170A, MED14, GRIK4, SDC3, PCDH19, ATXN7L1, RBM44, GPC5, DLG2, CD5L, LAMB1, BMERB1, OR11H12, TSPAN18, MECOM, ANK2, EZH2, STON1-GTF2A1L, CRACDL, THSD7B, EPM2A, LNPK, TSG101, ITGA9, BTNL9, ANO3, CWC22, GARIN6, FBXL17, ALK, ICA1, ZNF597, KRTAP21-3, H1-7, RBMS3, NEB, MPPED2, USP53, POTED, NOS1, PRPF40B, GOLGA8A, IBSP, TPRG1, ST3GAL3, CCZ1B, SNX24, UTRN, ITGA1, FAM47B, PCDH17, CCDC73, SKIC3, COL9A1, TRIM51G, POTEB2, SUCLG2, NUF2, SMAD1, TECRL, CHD1, PPP3CA, MYO3B, BDP1, GRIPAP1, MED13, PCNX2, LRTM1, ANKIB1, CDKAL1, SHTN1, SLC38A4, RIOK2, ADAM12, SLC26A7, OR8B2, ARAP2, MXD3, PTPRK, INTU, COL12A1, SETDB2, FLT3, BBS9, KRTAP15-1, NEK1, MAGEB2, MORC4, MCU, MRPL22, PELO, RIMS1, COX8C, ATRNL1, ZNF18, RPA4, LATS2, PPARGC1A, SCN11A, KLF5, INTS8, FBXL13, SPTY2D1, FSHR, C11orf87, CCDC158, UBTD2, NUP58, FOXK1, TNIP3, NOL4, CBLN2, KLHL3, R3HCC1L, YAP1, TDRD12, AKAP6, FKBP1C, KDM4E, MITF, PPP2R2B, MYBL1, PLCB4, MYO1E, ABCA12, RAP1GDS1, TCERG1, C12orf60, PLEKHG1, ORC5, GBP1, ACSS1, ZC3H11B, ARHGEF4, ALG8, CLEC16A, RABGAP1L, ZNF460, MAGI2, DEUP1, COPRS, TFB1M, PLD5, BNC2, HECTD4, SPACDR, ZNF609, RGS22, CLNK, BST1, RBFOX2, CCDC178, GFRAL, FAM13B, DNAJB13, TCP11L1, SNRK, RBFOX1, SWAP70, CFTR, XPNPEP1, GALNTL6, ARFIP1, C8orf89, RELN, RNF180, PIK3CG, PRDM6, SKAP2, RICTOR, HNRNPU, FER1L6, CAPRIN2, NUBPL, MRPS22, MTMR2, QTMAN, FASTKD1, ADGRL4, MNMIP1, GRM8, PCNT, STARD13, SMYD3, MED21, IQCK, PRKN, C5orf34, GULP1, ARHGAP6, URM1, IFI44, PSMF1, CHSY3, KLF7, CDH10, GALNT1, DIXDC1, POU3F2, CTNND2, POU3F4, MYOF, RPS6KB1, PEX14, TLE4, ATP6V1H, CORIN, PHTF1, CYP4X1, DTWD1, OR4M1, TMC1, GUCY2F, DOK5, ECT2, NCOA6, NEK7, CHRM3, CPE, MAP2, HNRNPA0, ADK, AFF1, DYSF, SPCS3, SEPTIN10, HUS1B, SCFD1, LRBA, ZNF664, SUCLG1, GLI3, OR5AC2, ZNF544, ACADSB, KLF13, SEC61G, COL23A1, RAB39A, SNTN, NATD1, DPP4, FNDC3B, GRIA3, PACRG, PALM2AKAP2, CDH13, STK32B, KHDRBS2, THEMIS, KY, MAGI3, LOC124901165, RUNX1T1, NUDT12, ATP10B, BRAF, PPME1, LRPPRC, OPHN1, MESP2, PARD3, ENC1, TGIF2LY, EGFR, SLC35A5, ARHGAP20, UNC13C, CABCOCO1, FAM3C, FLT1, SLC5A12, FSCN1, KRAS, NTAQ1, RASSF9, CPA6, IRAG1, IPO11, KCTD3, NKAIN3, TMEM268, TRIO, ADRA2A, CFAP53, NSMAF, IFTAP, CNMD, ALAS2, PLEKHA6, GIT2, STYK1, SLC16A10, SLC9A6, TRIM42, HMCN1, PERP, CXCR4, GPR141, EXTL3, UBE2E2, POU2F3, TNPO1, GABRG3, TRIM66, TMEM207, ADGRL3, SUPT3H, PPFIA1, HDAC9, MTHFD2L, SLC68A1, STUM, SELENOS, CRTAM, HTR2C, SYNE1, ENOX1, SLC25A43, MIS18BP1, CNNM4, NKX1-1, NCOR1, TXLNB, ARMC2, MARCHF7, LOC107986837, OR5V1, NPSR1, CNTN5, ZBTB10, HSPA4L, SEMA6D, TRIM2, FRK, DIS3, GFRA3, RAPGEF2, FHIT, TSC1, HERC6, SH3BP4, GPM6A, ZNF407, OTOL1, KCNH7, MRPL17, CLEC19A, MAST4, CLDN23, ITIH4, SLC30A8, CD86, NANS, KIF16B, DCDC1, PEX5L, ASAP2, EID1, HS6ST3, NPY4R, DHFR2, KANK4, NRP1, TEX13A, CEP135, CAPN6, TFPI2, RGS6, ABTB2, OR2AT4, CFAP43, RTN4, MMAA, PCLO, PDCD1, MAN2A1, GRB2, CPSF2, CCDC102B, PSD3, MACIR, IPMK, CTAGE1, SNX19, NKAIN2, OR6B3, HENMT1, MAP1B, GORAB, TSPAN9, MARCHF1, MCTP1, CD163L1, PCDH7, NFATC2, RABGEF1, KCNH8, NPIPB12, FUT8, RPGR, TPK1, RAB21, NDST4, MARCHF5, PHYHIPL, MYO1G, DPY19L4, PABIR1, ZNF595, PDE4D, PLCD3, NCKAP1, LMBR1, AREG, FBXL7, PTCHD4, RASAL2, ROBO2, TFDP2, FSD1L, IRAK1BP1, DNAH9, MMP15, SPATA16, FNBP1L, CYFIP2, YTHDC1, OXTR, SACM1L, NUPR2, GPC6, INSL4, MDH1, HOXB3, EEF2K, SMAD9, BFAR, FBXO9, HOMER2, WDR70, SETD5, MAGEB16, TENT5C, DNAJC1, TAMM41, DACH1, TMEM8B, DAZ1, TNK2, ZNF827, GLCCI1, ACTRT1, ABHD17C, TRMT11, LPCAT3, WHRN, HECA, DCUN1D5, SHC3, ATP5F1A, LOC124903206, CPS1, STARD4, CFAP299, CNTNAP2, USP25, FTO, EFEMP1, PLEKHA5, BMP5, DGKB, NNT, SEC24D, DOCK4, CPNE4, LUZP2, SALL3, ANO1, POTEB3, F8, CD28, FBLN7, FARSB, IL18R1, PLA2G5, ABCC4, TRIM64B, MATN2, MMUT, AEBP2, MTCL1, HBS1L, PLEKHA3, PHC3, SPTSSA, ASTN2, PYROXD1, LYZL2, OR11G2, TLN2, PRDM14, RLN2, RNF43, TLR3, RUFY2, POLDIP3, RALGAPA2, GDAP2, SH3RF2, NCR2, MGMT, SCOC, UGT2B4, BMPER, GUSB, GPR160, TGIF2LX, CHRM2, SAMD5, COL5A2, TMEM17, MLLT3, ATF1, SLC10A2, THADA, TMED3, TASP1, ALG10, ERCC5, DCAF12L2, NELL1, ITCH, BCAS1, SLITRK6, GHITM, IL15, PDP1, EYS, ACSS2, TOM1L1, ZNF44, SHPRH, PAM, ACSBG2, MBD5, GABRE, PYGL, ENKUR, OSTF1, MAIP1, NEBL, WDR72, DPYS, DNAH6, NCOA1, GATA4, PLB1, MAP3K19, ATR, LRP5, MYRIP, FBXO21, PDE8A, SLCO1A2, LOC124900868, OLFM3, VPS13D, NXPE2, FOXL1, AGA, ITSN1, FHOD3, NDC1, GABRA6, PAQR8, CRY1, ALG13, NUP37, INPP4A, SVIL, FAM91A1, RYR3, KCTD16, APCDD1, SOWAHC, NDUFAF2, VCPKMT, ADGRV1, CDH9, APP, IZUMO3, PCSK5, PPP1R2C, CPPED1, NSF, PXDN, SPP1, GADL1, FGF16, ZNHIT6, OR51B2, SYNE2, GRIK1, CSF3R, USP12, PDK1, BEND5, KIAA2012, MTUS2, PMEPA1, CMC1, RAD51B, MIER2, HMGA2, SAYSD1, DYNC1LI1, CRTAC1, ESYT2, LOC105379198, PHF11, ALCAM, FOSB, STMN2, PLCE1, FAAH2, ANKS1B, CNTNAP5, APAF1, DQX1, ANGPTL1, BAZ2B, NEDD1, ZNF519, TENM4, GCFC2, ABI3BP, SMARCAD1, MINDY3, FSTL5, BOC, MICAL3, TRPC4, TMEM144, ALKBH1, TMX3, HERC1, HACD2, CDK7, KLHDC10, ACVR1, ADRA2B, RPA3, MTREX, MTCH1, FGGY, YEATS2, RFX7, CLASP2, OPRM1, GPC3, CDH6, TP53BP2, ENO4, MACF1, CELF4, METTL25, SLC36A4, CD101, CHCHD3, MGAT3, SPATA31C2, PIK3R1, PGM2, FBLN1, DIO2, CNTNAP3B, EPHA6, F5, UST, NAV2, SLITRK2, ZIC3, RNF150, IGFBP7, STAG2, GBF1, BEGAIN, ARHGAP42, EMCN, SANBR, DHX57, COL21A1, TIPRL, KLHL4, CEMIP2, PRDM11, TMEM154, HOOK3, CNTN3, DLGAP4, FMN2, KRTAP8-1, IRX1, BRWD1, UNC79, CEP152, CHN1, H4C12, ADCY9, ELAPOR2, NOX4, MALRD1, NCKAP5, PTPRZ1, CDC42EP3, KAT6B, FMO5, LOC124903233, VGLL4, TMEFF2, LPCAT2, CER1, SOX5, TRIM77, DDIAS, LOC122319696, LRRTM4, FYTTD1, IGSF10, ADAMTS9, INO80D, PBK, GARS1, TMTC1, C2CD5, ZC3H12C, BCAS3, POM121L12, TPBG, VSIG10L2, FSIP1, CSRP2, HEMK2, TRIM51, COMMD10, INSYN2B, NYAP2, CNTN4, HIVEP1, OR7C2, LHFPL2, THRB, KAZN, TCEAL2, EDIL3, ATP6V0D2, GGTA1, FAM43A, ISL1, CENPW, NRG3, FOXP2, ITLN1, DDX10, ACAN, TEX11, EFCAB5, KCNJ3, ZNF292, LRIG2, GOLGA4, NACAD, ERLIN2, RPS4Y1, LRRC30, RUVBL1, ALDH1A2, OR5AN1, LRTM3, ZMYM5, SEMA3A, FHL5, LYRM4, DCAF4L1, ZNRF1, TBC1D32, ROBO1, SATB2, NRXN1, GLIPR2, XYLT1, PRDM5, EPB41L2, CFAP47, DARS1, RTL9, PTPRC, CDH7, CDCA7L, DPYSL3, SLC25A12, DHFR, ZSWIM7, EMB, SLCO3A1, DOCK2, DYNC1I1, MOSPD2, AGMO, DENND2C, AKT3, C13orf42, AKAP13, TMEM98, TSC22D1, TFEC, ABCA9, PXDNL, SORCS1, C14orf39, PPP1R21, DEFB108B, ROBO3, THSD7A, TANC1, TUBGCP3, SLITRK1, IGF1, GRM7, CTIF, OSBPL3, SGO1, EDA, GBE1, PCGF5, CHODL, CHRDL1, SGCE, SEC22A, ARPC2, RAP2C, OR9A4, GRID2, TRAF3, POLR3B, NTM, MAT2B, MMRN2, RNF130, CPNE8, ADH4, B3GAT2, MALL, CPEB4, MFSD1, CNTN1, REL, CPQ, DDX43, DPP10, SLC6A14, EPHA4, CLEC17A, C9orf72, EML3, SRGAP2B, SP4, ATG16L1, GORASP2, CNTNAP3C, PDS5A, NHLRC2, EMILIN2, TBL1XR1, HTR2A, RHOB, ACO1, FPGT-TNNI3K, RNF111, FGF13, DOCK9, SDHAF3, CNOT2, FHL2, TNKS, SIRPB2, COG5, EFR3A, UBA6, ZNF366, KCNH5, ADARB2, CRIM1, C6orf118, ADGRB3, INSL6, SH3PXD2A, PHLDB1, RAX, CLDN8, GALNT11, EYA4, LHFPL6, ARSB, ETFBKMT, POLA1, EYA1, CHRNA7, LPP, SDHAF4, IL6ST, DDR2, ANK3, BACE2, MYB, DNAJC24, SDCCAG8, RHOU, LRP1B, METTL15, PHLPP2, NPY4R2, NIPA1, REEP3, IDS, LRRIQ3, GRIK2, WDR33, GRAMD1B, GNB1L, FOXP1, CRCT1, SOX6, HIGD1B, WBP11, ITPRID1, PCDH11Y, SULF1, CAVIN2, FIGN, PROM1, WIPF2, PDLIM5, FRMD3, OLAH, KDM2A, IGF2BP3, FOLH1, DYNC2H1, PMCH, GRIN2A, BTBD8, ZNF623, INHBA, NPAS3, RPRM, CDC14C, ZEB1, TGFBI, SLC4A7, CAMK2D, STS, KLF4, POU6F2, PASD1, HS3ST4, KDM4A, RASA1, ZMYND15, POM121L2, PTEN, TFAP2D, ADCY2, MAFB, CYB5A, PTPRG, SEMA3E, INSL5, CABS1, TMC2, BTBD9, IL1RAP, XIRP2, NFIA, INPP4B, RAD54B, RB1CC1, NME8, DCLK1, ZNF766, TOX3, GALNT13, SLC16A2, RASGEF1C, MICU3, C3orf38, RCSD1, RASGEF1B, KLHL5, MSR1, P2RY14, TAOK3, MGAT4C, RAP1A, DNAH5, KCNU1, AFAP1L2, COX7C, DNAH7, PLS3, NOP56, TRPM8, CBLB, TRH, LIN7A, SYT1, DTNA, TMEM200A, MDGA1, DCSTAMP, ACVR2A, PDHA1, FARP2, LIG3, CACHD1, COL11A1, TUSC1, CACNA1D, VDAC1, SAXO1, FMN1, ANKRD30A, DTNBP1, UCK2, GSTA4, VCAN, SH3RF1, FBN1, DOK6, OCA2, CRYBG1, MSH4, HIVEP3, TGFA, DLC1, LAMB3, NPS, CPVL, ERBB4, ATXN1, COL6A3, SSBP2, ZNF83, MGAT4A, ZFAT, PYCR1, RBM15B, DNAJB9, HDAC5, HTR1F, KAT6A, LRRC7, TIA1, GBP7, EDAR, PRPS2, EMC2, OR6A2, DPYD, LILRB3, OSCP1, MTAP, LRMDA, TLE3, C20orf202, TFPI, LINS1, STARD3NL, CTNNA2, CSNK2A1, SPHKAP, ATF3, ZCCHC14, THAP10, ARHGEF7, CDH2, CRACD, MASP1, DACH2, LRRC4C, ANXA1, SERTAD2, PHF20L1, ATP13A5, ZMYND8, KLHL1, PAQR5, DSCAM, GLYAT, SYT10, LPAR3, CCPG1, PPM1B, PIBF1, CSMD1, RCN2, SIRT1, KIAA1328, CPO, UGT3A2, BLM, THOC2, AREL1, PCDH18, FBXL20, RELCH, GLIS3, EYA2, DCX, CADM2, RNF182, FRZB, TRIQK, FOXB1, MTF2, PKHD1, TJP1, COL24A1, ST6GAL2, CACNA2D1, KRTAP11-1, CBLL2, CDS2, EEF1AKMT2, PFKFB2, CREBRF, UNC5C, TASL, PLEKHB2, HDGFL3, MAGEA10, SPATS1, JADE1, VCAM1, PTPRO, RPS6KA3, SNX7, NSD3, RPSA2, P2RY1, CDH8, NLGN4X, PITPNM2, OLA1, ALG9, SLC67A2, PDE3A, STT3B, LTBP1

Column: mmc3.xlsx-L3_1-Unnamed_7
Genes (1292): DPF3, TSPAN17, ANKRD6, DLG5, KCNN3, SLC35H1, ASIC1, SORCS2, ACTRT1, SLC5A4, RORA, UBTD1, AXL, HS3ST3A1, XXYLT1, TMEM229B, CNTN3, RAD51D, ARHGAP39, CRACD, FKRP, LINGO2, MTMR2, POTEA, GYPC, NFATC1, SCUBE1, DDR2, SATB1, NRARP, ALG1, TMEM156, PARPBP, EEPD1, CA10, VPS13A, DICER1, RPTOR, RIMS2, RNPS1, NUP210, DDOST, TJP2, C1orf167, ANK1, SH3GL3, CACNG4, PDE11A, GALNT17, KCNJ2, MEI1, RBM48, KCNT1, PARP10, TMEM239, SHOX, CEP55, PRKCZ, KAT6A, PPAT, IGDCC4, PALD1, LIMK2, SLC2A5, PTCHD4, MYH15, PXDN, MICALL2, NKX1-1, SIK2, TCERG1L, ITGAM, GPD2, TMEM179, PCK1, ADCK1, SLC8A3, ASAP3, SALL3, FAM133A, IL20, DCHS1, ZNF493, WDR25, RAB27A, DCDC1, CELSR1, ADAMTS3, RXRA, PALS1, MAP3K3, SLC25A47, SLC16A10, ESS2, SORCS1, PTHLH, TSNARE1, RNF19B, CADM1, LRTM2, ULK3, PTK2, FBXL7, PGD, IL4R, SIPA1L3, RIMBP2, MREG, ASS1, ZNF641, NKAIN2, DACH2, WNT7B, PITPNM2, CAPZB, LRRTM1, TRPC6, EGFL6, BLVRA, ANKRD55, FSHB, CHMP4B, FNDC3B, PEPD, RALGAPA2, OR13A1, FMOD, MACF1, HAUS7, RPS29, RCOR3, PLA2G4B, EVA1B, MAST4, CEP192, TRAF7, HMCN2, NFKBID, MCM5, MUC16, CAPN5, CAMSAP3, PTPN3, NRXN3, CASP3, WDFY2, ZNF678, FZD9, PRDM10, GSDMC, FOXO4, SSC5D, IL17F, RGL1, DOK7, TAS2R31, PLD1, ATP5PO, DLG2, CABIN1, CAMKMT, KHDRBS2, USP3, NOL4, NPPB, TMEM242, INPP4B, MAPT, DAB1, BAIAP2, IBSP, PPP3CA, GPHN, CTIF, NRP2, RASGEF1A, CPM, CD5, PLAC1, ZFYVE28, DCAF8L1, DUSP7, GPD1L, RPS6KA5, IFT27, CREB5, KRTAP12-1, SFTPD, PCCA, YIPF7, ZDHHC12, SND1, FAM50B, AOPEP, UNCX, ZNF442, ROR2, CRX, SLC35F5, RETREG1, ZP4, PEAK1, RAB20, RASSF4, SLN, GRIP1, SF1, SMIM38, MC5R, PNPLA7, TCF7L2, ASXL2, MFSD12, CCNT2, TCF4, MGLL, GSE1, SFTPC, ITGA1, RFPL1, CDH18, DDX49, CTPS1, IRF5, GGACT, ZMYND8, SHISA6, CST8, CDC123, SCN4A, ARHGAP15, NFATC2, TRA2A, PPP2R2D, SLC45A1, ZBTB7A, CD6, LTBP1, LOXL2, CHRDL1, CLIP3, SRPK2, DPPA2, PLA2G2A, KSR1, ZNF280B, NOX5, FANCC, IP6K1, R3HDM1, AKAP17A, NBPF26, CEACAM8, CLRN3, JUNB, ADAMTSL3, C8orf90, ZFAND3, CFAP44, CCAR2, DAAM1, RTN1, AP3D1, FLNB, CHD9NB, ANKFY1, SAPCD2, ACAA2, SLC19A1, HSPA13, SNAP47, ATXN7, AMOT, RASGRF1, DCAF5, DMRTA1, UBQLN4, ACOX2, TMEM160, LHX4, OXR1, PPARGC1A, PEX5L, RNF111, MON1B, SCUBE2, MAGEB16, ARID1B, ZDHHC8, CST6, DYNC2H1, IFI16, MUL1, EXOC4, TRAPPC9, SPATA33, SPATA31C2, NDUFAF6, PGS1, NGEF, PCDH7, CORO1C, FOXJ2, ARHGEF10L, GIGYF2, TEX29, ZC3H7A, PGM2, MRPS30, GYG1, DLC1, ZFP36L1, KIAA1217, CRTAC1, PLEKHM2, HELZ, KCNU1, MAGEB2, PHF7, ACTRT2, ZSCAN16, THBS2, TEX15, PSORS1C1, STK35, CXCL12, TMEM63B, KLF13, CD8B2, TAGLN3, INF2, ITGA2B, TNNI2, CELSR2, TACC2, HPCAL1, NHEJ1, RTKN2, AICDA, MGAT3, KCNK3, ZBTB7C, SDK1, CYTL1, STOX2, BCORL1, PHKB, LAMC3, RBP1, GRAMD4, RBP3, TUBB8, FASLG, TENM2, PEMT, SLC4A4, SPATA31C1, VWC2, ALPI, SPARCL1, DCC, CDK8, SLC4A3, ZNF595, CEP164, IFFO1, TDRD10, RUFY4, PIGR, CRELD2, CLIC5, KYAT1, SLC27A1, FRYL, COL10A1, GNMT, HHAT, PHLDB2, LRFN3, MALRD1, ZNF385D, TMEM163, ANO6, CCDC80, BTBD3, SLC2A8, KDM8, PEX10, DHRSX, ZFHX3, VCAM1, NHSL2, WDPCP, GPR68, PHLPP1, MN1, UNC13D, THSD4, SHLD1, ARHGAP33, TDRD7, ESPL1, BCAS1, PLD3, SLC22A9, MYOF, KCNMB1, LRWD1, AK8, DGKQ, PLXNA4, NKAIN3, SMAD6, TBX15, UNC45B, ZFAT, ST3GAL4, SLC38A4, CYP46A1, HERC2, ARHGAP17, SURF4, ADK, GOLGA6L2, DBNDD1, TGFBR3, TPK1, HELZ2, MED26, ILKAP, MRPS23, SMAD5, INTS1, B4GALT7, MYRF, NOVA1, FGD3, TAS1R3, MAD1L1, ABTB3, PAGE1, DAZAP1, ABCC8, PLA2G7, CASZ1, IRF8, SFXN1, BCL2, CLCN4, MTRF1, LMO4, CNPY1, DNAH6, GARNL3, SLITRK1, TSC2, FAM120A, EFR3A, MARK4, RLF, CEBPA, LOC124905962, ACTL8, OSTF1, ST14, CEND1, GTF3C1, CSNK2A2IP, ICOSLG, SETD1B, DYSF, HIF3A, ZFP90, ROR1, MYH7B, ARHGEF12, ARHGAP44, KCNS3, ARHGDIA, HMGXB4, GNA13, NPTXR, CCDC91, CLOCK, SLC15A4, IL36RN, SLC12A4, SEPTIN6, ATAD2, CCDC125, TLR9, BNIP2, CDH23, ARL14, AKAP1, SVEP1, RERE, CCDC149, MRPS27, ADCY7, ENPP6, RAPGEF2, CUX1, EMC10, WHR1, PDZD7, KCNH7, TLE2, WNK2, LRRN2, SSR1, TIAM1, LNX1, CEP350, SMYD3, CLINT1, PCP4L1, PLEKHA7, FRMD4A, LATS2, SVIL, TSGA10, TMC7, ARC, CCNI2, USP10, PDP1, PUDP, TUNAR, TCFL5, CNTNAP5, DTX1, SUPT20HL2, MSN, DMRT1, LRP1B, TBC1D20, MRTO4, CDH13, FBN1, DUSP16, TPPP3, MAGED4, TMEM238, OSBPL10, PTCH2, NTRK2, MOB3B, CEP85L, PHEX, UPK2, PALM2AKAP2, ZNF516, CALHM1, DNLZ, RSL24D1, FBXO11, CRYBG1, TPPP, ANKRD27, CNGA2, IL34, FHAD1, ALDH8A1, HDAC4, A3GALT2, KIAA0930, RAB12, AUTS2, ZSWIM5, PHF24, PCTP, HYDIN, TMEM108, MYT1L, TSPAN4, PHF21B, SCP2, MUC5B, INSR, IRGM, KY, EP400, KNG1, SLC25A42, ZNF366, WDFY4, CACNA1I, ANKRD11, AANAT, LMO1, COL4A6, CTTNBP2, IRS2, SARDH, FBN3, ZEB1, ABHD17C, CCDC188, RALB, ISM2, STK10, SAG, ITPR1, USP17L3, LMTK2, MXRA7, BICRA, SPPL2B, NEBL, BBOX1, TNFRSF13B, ZNF786, CORIN, FER1L5, FAM124B, ARHGEF15, DGKD, IREB2, ZC3H4, REC114, LRIG3, CABP7, DGLUCY, SLC22A5, GBA3, PID1, SYNDIG1L, TBC1D14, ABO, KCNH1, HES7, RBFOX3, ELP6, DAGLA, TRIOBP, ADAMTS6, CRIP2, SLC71A2, TTLL12, CD2, MLPH, NPFFR2, SYNDIG1, SPPL2A, ZCCHC2, SRRM4, SLC25A43, TMEM135, PYY, GPC5, KRT78, AMELY, SEPTIN9, FFAR3, TEAD4, CHST3, TMEM45A, CDH8, MCC, KPNA7, HIPK2, GNA14, SP140L, PGBD5, CYTH4, GPN3, AGAP1, TPD52, KIF1A, USP9Y, EXD3, NTNG1, GDF15, SYNGAP1, C22orf42, AFF2, ZC3H14, NFIB, SERPINF2, EN2, KLF4, CALN1, COL6A5, LSM14B, FRMPD4, MED30, ZNF79, STRADA, WIPI2, ZWINT, NOBOX, ADCY9, FYN, FMR1NB, ITGA8, QSOX1, PPA1, ZDHHC18, CPS1, APP, E2F2, MAGED4B, CCNY, CLEC19A, KCNAB1, LILRA2, SOCS2, LOC102723996, PTPRD, HIVEP3, JPH3, AGAP3, AOAH, CCDC102B, LGALS9, FCGR2A, BRI3, SLTM, AMPD3, NCOA6, ACHE, CCBE1, STEAP4, HIPK3, RGS7, ANKRD50, C1orf105, CLIP1, GAS7, METTL25, C1QL3, FRAS1, CACNB2, KMT2D, MOCOS, PSD3, TIGD2, PRSS56, ICOS, SLC5A5, PKD1L2, TKFC, TLE3, GDAP1L1, VEGFA, CAMK4, ANK3, ALOX5AP, ABCC12, GRM4, HDAC5, DPYSL2, CTLA4, PYCR1, PCBP3, KEAP1, FTCDNL1, NCS1, SH3BP2, GCNA, NUP98, MROH5, CAPN8, ZMIZ1, MTHFD1L, DHX38, TAS2R1, REXO1, CABLES2, LIMS2, ENPP7, ZFPM1, DISP3, JCAD, ZNF469, TBCD, NMNAT2, CATSPERE, SFI1, NTM, RBM5, VPS53, SH3PXD2A, C12orf75, ANKS3, CAP1, OPRM1, SLC26A11, STATH, OBSCN, CACNA2D3, HECW2, PHACTR3, PDCD6, EPB41L3, HSPB8, PKLR, SEC61G, PDSS1, COL27A1, TIMM21, ZMAT4, OAS1, FAT1, PRKN, FTO, GALNT16, SCAPER, PLCH1, NABP1, MCRS1, LOC105375817, SLC6A15, SYT2, RBM33, PSAP, RRAD, OR5D3, TMOD1, CLEC4M, EPHB3, ACOXL, MBNL2, CTDSP2, CTNND2, EN1, MAN2A1, GPR39, TEX13C, CFAP221, NR3C2, RAB2A, GHRHR, NRCAM, IRX1, DHRS2, RAB40C, SIDT1, FES, POM121L12, MMEL1, CLIP2, SOCS1, EXT2, TFF3, PTPN20, CKLF-CMTM1, NPAS4, SNAPC4, IL22RA1, ARHGAP32, TNS1, METTL23, KANK1, KIAA0319, CGB3, UROS, LRRC23, RASGEF1B, MEGF6, ARMH1, NALCN, ARMC6, DTNBP1, BIN3, NFASC, ZDHHC14, RBFOX1, CNTNAP3, TFDP2, ABL1, LCE4A, TUBGCP3, SPTBN1, KIF5C, EVPLL, ASIC4, VARS1, CDH17, NOD2, EHMT1, KLHL8, ARL6IP6, KCNMB3, FLRT1, DPP6, CHRNB3, AATF, TMEM132B, LSMEM1, JARID2, ADAMTS7, SLC5A10, SHANK2, TENM4, LCN15, TEF, COL11A2, ANO1, ABCD4, MYO15B, RHAG, OSBPL2, GRAMD1B, GNPDA1, VWF, UMODL1, TBX3, TRABD2B, FARS2, SUN2, SPRY4, PNMA2, BOK, ZBTB20, PTPRS, METRNL, LOC124900868, SPATA31D1, ACYP2, EMB, PRSS22, ITSN1, OLFML3, C10orf71, DDX60L, ANHX, MVB12B, FBXO21, AKT1, ZNF333, GPRC5C, SYN3, ABHD5, DNAH17, ASB9, CFAP54, ZNF618, OPCML, LRRC14B, POFUT1, ULK2, STK24, CDS2, MRPS9, TFPI, ADAMTSL1, GRIK1, KSR2, LRCH2, TMEM61, PTH1R, JSRP1, BEST2, CYP2E1, PKD1, ERI3, GNB1, SLF2, TUBA1C, SH2D2A, XKR8, UCK2, PEAK3, EOLA1, FRG2, NKD2, FITM2, RASA1, RGS6, OLFM3, TNIP3, PRKD1, SYNGR2, FMO5, OR2A5, GHITM, KLHDC7A, MPPED1, SEC11A, MFF, OSBPL1A, DEPDC1, MIA2, FAM91A1, MYZAP, TRIM36, ACSM1, STMN4, RBM15, MTA1, THSD7A, PCSK6, CEP83, SLC22A4, GPC3, AVPR1A, STAU2, ACTBL2, CEP128, SLC22A31, MCF2L, AJAP1, DLEC1, INPP5A, ZNF134, PLEKHA5, ARHGAP31, HEPH, EML1, CLEC2L, QRICH1, APBB1IP, KCNQ1, STMN1, CORO2A, AGPAT3, FSTL1, OLFM2, EIF3H, TERF1, SGCD, MTPAP, MELK, DNASE1L3, POLE2, PKDCC, CCDC88C, ZFHX2, TPP1, PRPS2, BANP, ARID1A, MYMK, PITRM1, UTS2, TBC1D28, XYLT1, NR5A2, RBM19, TMEM130, SPAG16, HEPACAM2, PVALEF, COL4A2, KCNK18, LRRC4C, RAB32, ANO7, NPEPL1, MARK2, APLP1, ZNF831, GPR156, ERGIC1, SLC29A4, PABPC1, OSBP2, PRDM5, OSTM1, PIEZO2, CRCT1, DLX2, ZCWPW1, CDX2, DEGS2, SFXN4, PCDH15, LY9, DMBT1, RNASEH1, DOCK6, PDE4D, NHERF4, TAMALIN, MACROD2, ABCA10, GABBR2, CD247, STRBP, MUC3A, USP17L1, ENAH, TMEM259, ECE1, CIBAR2, CD209, PLEKHA6, NEDD4L, CDH15, PGGHG, GSDMA, ADRA1D, SNRNP35, ARHGAP20, NCEH1, SEMA3E, TPD52L1, KANSL1, BSDC1, PRDM16, SLC6A2, RPP21, ADIPOR2, XPO1, HCFC2, BCKDHB, MSC, BTG4, PTGFRN, UNC79, A1CF, PRAG1, ARK2C, CTNNA2, TEC, BMP5, SHC3, DLGAP2, APBA1, ROBO2, ARHGEF4, ADGRD2, ARHGEF37, CXCL8, PLXNA2, NUDT3, HNRNPL, CLIC6, PSMC2, TMEM68, SGMS1, FBN2, FCER2, ERG, SNTG1, GLI3, MMP1, TBC1D26, SLC15A1, SPDL1, NLRC5, NT5DC3, ATP2B4, ZDHHC11B, TSPAN5, COL4A1, FAHD2A, VPS41, RGS3, KIRREL3, MYO16, GPATCH2L, RASGEF1C, ARHGAP22, CARD11, TYK2, LOC112268307, CYRIA, ACE2, SUSD6, CBX7, SSTR3, SLC26A1, MCM9, UBE2L3, SMAD2, GUCA2B, SMARCA2, DRC11, ZNF32, SNX31, RTL4, TNFRSF1B, ADGRB1, SPOCD1, FGD5, LOC107984365, RAP1GAP2, BICDL1, GYPA, ZC3H12B, STAMBPL1, TNFAIP2, LAMA3, MYL6, BFSP1, SLC35E4, ZNF598, C1orf94, ZNF804B, ZFP41, APBA2, EFNB2, TFE3, CYC1, FGFR2, IL21R, SLC39A11, KIRREL1, KLHL6, ZNF438, C12orf42, CACNG5, CAMKK1, TBC1D2, PPIE, LAG3, PLXNA1, GALNT2, YBX3, SLC25A28, KIF5A, MGMT, YES1, ACER2, HS3ST4, ZIC3, XIRP2, MYO7A, PIK3CB, CAPN2, JRKL, SLC35F3, TRPS1, BRD3, KLHL13, EGR1, CARS2, MC3R, CDK15, ZNF267, GRXCR1, BCAS3, OR13J1, MAPK4, ATP6V1B2, SLC38A5, ALCAM, ANKS1A, ZFPM2, TUSC1, ME1, TNRC6B, CDC42BPG, PTP4A1, KHDC4, ADAMTS12, COL23A1, ARHGAP8, REEP6, KCNB1, GABRD, KCNMA1, PHACTR1, TTC7A, NSG2, JAKMIP1, RPH3AL, ADGRL2, EPHX3, AS3MT, SUSD4, RITA1, CCDC187, SPOCK1, MGAT4C, ST8SIA2, MAN1A2, CHMP6, SOCS7, MATK, STX12, TRIM71, KDM4C, NCOR2, TENM3, POLR1A, ZMYM4, HRK, EDA2R, MAN1C1, MYLK, RNF213, TFAP2C, STARD13, HEG1, MBIP, DRD1, STK32B, CIC

Column: mmc4.xlsx-Figure_2-Unnamed_1
Genes (17): REG4, DOK5, OCA2, LAG3, ZNF585B, PDCD1, SERPINE2, MIOS, ENPP2, YBX3, THEMIS, TPRG1, CRTAP, CD248, PUS10, CLDN12, APOBEC3B

Column: mmc4.xlsx-Figure_2-Unnamed_3
Genes (124): GSE1, TMIGD2, LAG3, ALOX5, DOK5, CCDC152, AZIN2, ARMH1, DLAT, SPEF2, ABCG2, HMGN5, COL6A2, ERRFI1, HOMER1, CD248, SOAT2, FIGNL1, PBK, PDCL, STK33, FGFR3, SPC24, PEX11B, SAMSN1, PARP15, IFIT2, SLC17A9, AIF1, FGFR1, ENTR1, PGBD1, TMTC2, CRTAP, CD8B, FAM216A, GCSAM, IGFBP2, PJVK, HPGD, ZBTB41, ZNF681, ABRAXAS1, DYRK3, XKR9, PAQR7, SPAG4, TPRG1, ZNF665, ZNF683, FAM184A, PLEKHA5, MICU3, LILRB3, RDM1, TMEM92, CXCL8, MGAT4A, NINJ2, BSPRY, PPM1N, FAM117A, TYSND1, HLX, MIMS1, PHLDB2, NAP1L1, FANCL, TP53RK, TIFA, ZNF93, YBX3, NELL2, LY86, GORAB, SERPINE2, YES1, SNX18, TEC, RIPOR2, S100B, NEXN, PECAM1, ANK2, AOAH, SLCO4A1, SMIM10, KICS2, MLLT11, TTC32, APOBEC3B, APOBEC3H, MAGED1, PAWR, SMIM30, GJB6, PIK3R6, ANXA1, E2F5, PHGDH, SPMIP4, PAN2, ZNF22, ZIK1, THEMIS, ZNF585B, ZNF518B, PIK3AP1, SLC16A10, PDCD1, AJUBA, ELOVL4, REG4, MEAK7, CYP1B1, ENPP6, RBAK, MIOS, LRRC34, ENPP2, NBDY, CD8A, LIPT1, HLA-DOA

Column: mmc4.xlsx-Figure_2-Unnamed_8
Genes (111): DYRK3, ARMH1, AIF1, NEXN, HOMER1, MEAK7, MICU3, ELOVL4, MGAT4A, MIMS1, SLCO4A1, STK33, AOAH, PHLDB2, S100B, LY86, GCSAM, APOBEC3H, PAQR7, NINJ2, IFIT2, TIFA, SMIM30, TMEM92, FGFR1, FAM117A, IGFBP2, ENTR1, HMGN5, TPRG1, SOAT2, TP53RK, XKR9, SLC17A9, AJUBA, ABCG2, PBK, ALOX5, CXCL8, ZNF22, FIGNL1, RIPOR2, TTC32, SAMSN1, LILRB3, SLC16A10, E2F5, CYP1B1, KICS2, ZNF518B, MLLT11, CCDC152, RBAK, TMTC2, TEC, ERRFI1, SNX18, FAM184A, ABRAXAS1, SPMIP4, GSE1, PAWR, HPGD, AZIN2, PLEKHA5, ANK2, GJB6, PDCL, NELL2, FANCL, ZIK1, CD8B, ZNF665, SMIM10, PIK3R6, FAM216A, CD8A, ANXA1, SPAG4, SPEF2, PGBD1, TMIGD2, PPM1N, ZBTB41, BSPRY, DLAT, COL6A2, LIPT1, PHGDH, PARP15, ENPP6, GORAB, MAGED1, LRRC34, HLA-DOA, YES1, RDM1, SPC24, PIK3AP1, NBDY, TYSND1, PECAM1, ZNF681, ZNF93, PJVK, PEX11B, NAP1L1, HLX, FGFR3, ZNF683, PAN2

Column: mmc4.xlsx-Figure_2-Unnamed_10
Genes (6): REG4, THEMIS, MIOS, ZNF585B, APOBEC3B, PDCD1

Column: mmc4.xlsx-Figure_2-Unnamed_11
Genes (6): DOK5, CRTAP, SERPINE2, TPRG1, LAG3, ENPP2
